Paper: PMC11355301
Gene lists read by software from the paper's tables and supplementary files (Rummagene). Names were converted to human gene symbols, whatever the organism studied; row order is not kept.

Column: jcm-13-04849.nxml-Table_2-pg_mL
Genes (16): ANG EGF EPO HGF IL10 IL13 IL17A IL17F IL2 IL22 IL4 IL5 IL6 IL9 KITLG VEGFA
